Paper: PMC11617864
Source: Rummagene, which extracts columns of genes from supplementary tables. Genes are given as human symbols even where the study used another organism, and not in the table's order.

Column: main.nxml-Table_2-Status
Genes (9): AGXT, ATP5MGL, COXFA4L3, CYP27B1, ETNPPL, GK2, MCUB, SLC25A48, SLC2A4
